Gene lists read by software from the paper's tables and supplementary files (Rummagene). Names were converted to human gene symbols, whatever the organism studied; row order is not kept.

Genes (17): ACSL3 ITGA1 TNS1 TGFB1I1 COL6A1 CSRP2 EFEMP1 TNC COL4A2 COL6A2 MYLK MCAM CPT1A FBLN5 SORBS1 FLNA PDLIM7
Column: 12876_2021_Article_1787.nxml--Protein_gene
Caption: successfully quantified and 1 was not. The protein quantification results are shown in Table **2**  17 differentially expressed proteins validated by parallel reaction monitoring quantification (PRM)CSRP2TNCMYLKFLNACPT1ACOL4A2ITGA1COL6A2COL6A1SORBS1ACSL3TGFB1I1MCAMPDLIM7TNS1EFEMP1FBLN5

Genes (219): ELAC2 ASPH MIMS2 PGLYRP2 FLNC ARMC8 KLKB1 LIMS2 TRIP4 PRRC2A MYDGF MYH11 CPB2 OS9 ERLEC1 ABCC4 SRPRB CAPN13 NNMT MESD F12 RPL7A LMCD1 TTC7B FERMT2 FGG MRPS24 LMF1 SPRYD4 NOSTRIN CFH RPL4 CTDSP1 COL6A3 TGM2 TGOLN2 IWS1 CES1 COL12A1 CCDC25 FKBP11 RRBP1 SULT2A1 RRAS2 PODN TNS1 NDUFB6 UFD1 SERPINA6 KCTD14 JCHAIN ATP11B NUDT15 PDLIM7 CRIP2 MYLK MAP1B MCMBP GBA1 ABAT VWF IVNS1ABP COX7B TF PDLIM4 CD14 THSD4 ERP29 CNN1 SORBS2 ACTG2 DNAJC8 C3 GPC4 PTGIS ELN CERS2 CYBRD1 TINAGL1 HM13 KNG1 DNAJB11 SUMF2 SRP54 ALDH1L2 WWOX VIP TGFB1I1 RPL29 C1GALT1C1 USP4 APOH CIAO2B NRP1 GC MFAP2 NUDT14 LTBP2 AADAC EFEMP1 RRM2B HP APOA1 NAPEPLD ABCC5 SRXN1 ENG NAA20 ACTN1 SRSF6 CAV2 TNC ITGA1 ACOX1 TRIP6 CNN3 SERPINF1 CTIF NUCB2 DNAJC1 CSRP1 PLG LPP FMC1 SYTL4 FBLN5 RPL15 PSAT1 CISD2 COL6A2 IGBP1 C6 HSP90B1 ETNPPL ALDH1A3 ITIH5 SORBS1 FLNA IGFALS SLC35A4 TRRAP RBP4 SYNM TIMM10 HRG SORBS3 F2 SEC61B SRPRA ITIH2 ORM2 C5 TGFBI ATP8A1 APOE DYSF A1BG NDUFB2 COMMD3 HYOU1 FHL3 PRDX4 LEMD3 COL18A1 PDLIM3 MIA2 UNC13B SYNPO2 KIFBP MTMR9 VWA1 CDH5 ACACA PCNA MRPL46 MACROH2A2 C8A ACTA2 SIDT2 SERPIND1 MCAM SVIL ARMCX1 SFXN2 ENPP6 ARHGEF28 KANK2 PTX3 MYO1A PON1 CSRP2 MAPK13 COL6A1 PDIA4 FNDC3B RPS21 GALNT6 CPT1A AFM DYNLT3 PARP12 HPX SAA4 FMNL2 NAMPT SYTL1 DES GARS1 CSPG4 RAP1GAP FABP3 THY1 PALM3 CIRBP CALD1 PTPRK SERPINC1 TMX4 C4BPA
Column: 12876_2021_1787_MOESM1_ESM.xlsx-IntervsNor-Gene_name
Caption: expressed under the selection criteria, of which 226 between Inter. group and Nor. group (**1**)  Additional file 1. 423 differentially expressed proteins (DEPs) between normal controls and PHG patients before or after operation

Genes (19): VAMP5 CD82 EMC4 HSCB HYI HMGN5 VIP IRF4 ATP11C CYP27A1 NCOR1 SLC25A46 PDLIM4 BLOC1S3 CYP4X1 HSD17B7 MT1G ANAPC4 UNC13B
Column: 12876_2021_1787_MOESM1_ESM.xlsx-IntervsPh-Gene_name

Genes (170): SERPIND1 CPD TTC7B CFI PDLIM7 CRIP2 HP CAPN13 VWA1 PSAPL1 UGT2B15 CYP4X1 DES ITGA1 ELN MID1 PKP3 PODN FABP4 TNC F12 FMO5 PPID PRKAB1 FBLN5 MFAP2 COL18A1 APOE COMMD3 CFH CSRP1 GKN2 NRP1 CCDC25 A1BG EFEMP2 MYO1A AFM ENG C6 NUDT15 MMRN2 HPX KCTD14 PDGFRB CAP2 LBP TBC1D9B C4BPA DYSF PUDP SLC35A4 PLG HTRA2 PAPSS2 POF1B CALD1 ACSL3 OASL TAMM41 KIT NME1 MED23 CD55 GDPD3 SIDT2 KNG1 ASPH RGPD3 CES1 CTIF CISD3 C3 S100A16 TTR HBD MGST2 TNS1 CFB MINDY3 TMEM119 MT-CO2 FERMT2 UTP15 AMACR SMPD3 ACACA KLKB1 TF DCAF1 COMMD9 GPC4 DYNLT3 OS9 ELAC2 GALNT6 C8B SORBS2 QPCTL DNAJC1 SORBS1 ITIH2 LMF1 SORBS3 NOSTRIN SSPN ORM2 F2 C5 JCHAIN FGB CNN1 SERPINC1 ACTG2 ITIH4 EFEMP1 MEAK7 LTBP2 TGFB1I1 THSD4 NDRG2 SERPING1 MUC5AC VCPIP1 ZDHHC13 AGT APOH SPRYD4 ABAT RBP4 PLBD2 CD9 CWF19L1 PLCXD3 LPP SYNE1 CA5B CAV2 DSC2 FERRY3 PDLIM4 FMC1 SERPINA6 PON1 SRSF2 MAP1B CACNA1S AHSG NDUFB6 SNCA TMEM176B FGG ITIH5 GARS1 LGALS8 ACTA2 LAMTOR2 ATP11B LMCD1 NPC1 NDUFA1 APOA1 UBR3 LGALS4 HRG PALM3 GC GALNT5 CSRP2 C8A
Column: 12876_2021_1787_MOESM1_ESM.xlsx-PhvsNor-Gene_name

Paper: PMC8111717
